Gene lists read by software from the paper's tables and supplementary files (Rummagene). Names were converted to human gene symbols, whatever the organism studied; row order is not kept.

Genes (5): RPS6KB1 JUNB PRKCQ TCEAL1 TBK1
Column: 12885_2025_Article_15352.nxml-Table_1-Gene

Paper: PMC12670725
